Gene lists read by software from the paper's tables and supplementary files (Rummagene). Names were converted to human gene symbols, whatever the organism studied; row order is not kept.

Genes (113): ADGB AHCY AHI1 BIN3 BLK C1QL3 CAMTA2 CBFA2T3 CCDC158 CCNT2 CENPV CLDN23 CNOT7 CSPG5 CTSB CXCR4 CYP24A1 DAPL1 DCAF12 DDRGK1 DGAT2 DGKQ DLK1 DMWD DPF3 DPM3 DTX3L EFNA3 FAM167A FAM47E FAM47E-STBD1 FDFT1 FGFRL1 FMNL1 FSIP2 GAK GAL3ST1 GATA4 GFAP GFPT1 GGCX GGT7 GOLGB1 GOSR2 GTF3C2 HRG IFT172 INAVA INHBA INTS2 IPO5 KCNMA1 KCNMB3 KIF21B KLHL29 KNG1 LCORL LDLRAD4 LEP LINC02210-CRHR1 LMNB1 MACIR MACO1 MBNL2 MFHAS1 MIPOL1 MMRN1 MSRA MSRB3 MTMR9 MTX2 MYORG NCAPG NFATC4 NFU1 NME5 NUCKS1 NUP54 PIGL PKD1L3 PPM1G PRAG1 PRSS51 RAB19 RAD23B RNF141 SCAF11 SEMA6D SLC16A6 SLC25A37 SLC26A1 SLC75A1 SMIM15 SMIM38 SNTA1 SPPL2C SPTSSB SREBF1 STBD1 SYT17 SYT4 TACR3 TMEM163 TMEM219 TNFSF12 TNK2 TNKS UCKL1 VAMP5 XPO1 ZBTB7B ZC3H7B ZZZ3
Column: 41467_2026_77920_MOESM3_ESM.xlsx-12-Unnamed_6

Genes (51): ADCK2 APOD BIN3 BMP1 C8orf58 CCAR2 CEP19 CHMP7 DENND2A DMTN DYNLT2B ENTPD4 FHIP2B KLRG2 LGI3 LOXL2 MKRN1 MRPS33 MSRA MUC20 MUC4 NDUFB2 NPM2 NUDT18 PAK2 PDLIM2 PEBP4 PHYHIP PIGX POLR3D PPP1R2 PPP3CC R3HCC1 RAB19 REEP4 RHOBTB2 RNF168 SENP5 SLC25A37 SLC37A3 SLC51A SORBS3 SOX7 TMEM178B TNFRSF10A TNFRSF10B TNFRSF10C TNFRSF10D XKR6 XPO7 XXYLT1
Column: 41467_2026_77920_MOESM3_ESM.xlsx-14-Unnamed_5; 41467_2026_77920_MOESM3_ESM.xlsx-14-Unnamed_6

Paper: PMC13683393
